Paper: PMC3217937 (part 16 of 20)
Source: Rummagene, which extracts columns of genes from supplementary tables. Genes are given as human symbols even where the study used another organism, and not in the table's order.

Column: 1756-0500-4-471-S5.XLS-sourceBatch660110-DLBCL_survival_analysis_Rosenwald_A_et_al_2002
Caption: In the total of 7**5**  Additional file 5Table S4. 72 differentially expressed gene sets  Click here for file
Genes (414): AARS1 ACTN1 ACY1 ADA ADK ADSL ADSS2 AIM2 AKAP1 ALDH2 ANP32A ANPEP APEX1 APRT ARAP2 ARRB2 ATF4 ATG13 ATG16L2 ATM ATP6V0B ATR AURKA B4GALT2 BAG1 BAK1 BAX BCAR3 BCAS2 BCAT2 BCKDHA BCL2 BCL6 BIN2 BIRC2 BMAL1 BMF BMI1 BMP6 BMP7 BRCC3 BTG1 CAD CALR CAMP CASP3 CCL13 CCL18 CCL20 CCL3 CCNC CCNE1 CCNG2 CCT3 CD1A CD24 CD33 CD53 CD74 CD81 CD83 CD9 CDC123 CDC25C CDK6 CDK7 CDK9 CEBPZ CENPF CEP85L CKLF CKS1B CLGN CNNM4 CNR2 COASY COL16A1 COL3A1 COMMD4 COQ2 COX15 CREBBP CRKL CRLS1 CSE1L CSK CSNK2A2 CSTF3 CTC1 CTH CTPS1 CXCL8 CYCS CYP27A1 CYP2E1 CYP51A1 DAAM1 DAP DCTD DDIT3 DDT DENND3 DGKZ DIPK1A DMD DNAJC10 DNAJC2 DPYSL3 DR1 DTX1 DUSP5 DUSP8 DUT DVL2 DYRK3 DYRK4 EBF1 EDEM3 EEF1B2 EEIG1 EIF2S2 EIF3B EIF4E ELOA ENPP1 EPRS1 ERCC1 ERG28 ETS2 EXOSC5 F3 FANCC FASTKD4 FBL FCER1G FCGR1A FCGR2B FCRL1 FEM1B FKBP11 FN1 FOS FUT8 FZD7 GALE GART GATA3 GGA1 GLA GLIPR1 GLO1 GMPS GNG10 GNL3 GNLY GOT1 GPR183 GSPT1 GSS GSTA4 GZMB HACD2 HDAC2 HDGF HEMK1 HIF1A HLA-DMA HLA-DMB HLA-DPA1 HLA-DPB1 HLA-DQA1 HLA-DQB1 HLA-DRA HLA-DRB1 HMGA1 HS2ST1 HSP90B1 ICAM2 ICAM3 ICOSLG IDH3A IFNGR1 IGF2BP3 IGFALS IK IL10RA IL16 IL1B IL2RG IL7 IL7R ILF2 IRAG2 IRF3 IRF4 ISG20 ITGA4 ITGA6 ITGAL ITGB5 ITM2B JMJD4 JPT1 JUP KIAA1143 KIF23 KIT KLHL6 KMT2A LCK LHFPL2 LILRA2 LILRA4 LMO2 LRRC47 LSP1 LYN MAF MAP3K5 MAPK10 MAPK6 MARCKS MAST4 MCM2 MDN1 ME2 MFHAS1 MGLL MKI67 MME MMP1 MMP2 MMP7 MMP9 MOB3A MREG MS4A7 MTHFD1 MTMR9 MXD3 MYBL1 MYC NAA15 NCAPH NCOA3 NDRG1 NDUFC2 NEK3 NEURL4 NHP2 NIPA2 NLRP1 NME1 NME4 NOLC1 NOMO1 NOP2 NPM1 NR3C1 NTHL1 NUFIP2 NUMB NUP210 OAS1 OAT ODC1 P2RY8 PA2G4 PAG1 PAICS PAK2 PASK PCDHGC3 PDCD2 PDCD4 PDCD5 PDK3 PELO PES1 PHB2 PHKB PIK3R1 PIK3R3 PLAUR PMAIP1 PNP PNPLA7 POLD2 POLR1C POLR3E POSTN PPIB PPP1R2 PPP3CA PRKCB PRKDC PRMT1 PRPF31 PTGS1 PTK2 PTK2B PTP4A1 PTPN2 PTPRC PWP2 RAB3GAP2 RAG1 RAN RAPGEF5 RBM4B RBM8A RCN2 RCOR3 RFTN1 RGS13 RGS16 RIPK1 RMND5B RPL13 RPL22 RPL32 RPL37A RPLP1 RPLP2 RPS12 RPS16 RPS2 RPS21 RPS29 RPS3A RPS5 RPS9 RPSA RUBCNL RUNX1 RUNX2 RUNX3 RUVBL2 RYK SCAF4 SEC16A SEL1L3 SENP5 SET SFPQ SH3BP5 SH3KBP1 SLA SLAMF1 SLC1A1 SLC25A5 SLC3A2 SLC7A5 SLC8B1 SMAD4 SMAD5 SMCHD1 SOCS1 SP140 SP3 SPARC SPCS3 SPI1 SPTB SREBF2 SRP72 SSR1 SSR3 ST13 ST6GALNAC5 STAG3 STAT4 STK3 STK39 SUB1 TET3 THY1 TMED8 TMEM106B TMEM165 TMSB4X TMX3 TNFSF9 TOP3A TOX TPT1 TRA2A TRAF1 TRAP1 TRAPPC6B TRIM4 TSC22D1 TUBG1 TXN UBE2H UBE2S UBQLN2 UCK2 UNG UPP1 UQCRC1 USP7 USP9X VCL VNN2 WIPF1 WSB2 XBP1 XPC XRCC4 XRN1 YES1 YIF1B ZNF202

Column: 1756-0500-4-471-S5.XLS-sourceBatch660110-DLBCL_prognosis_Shipp_M_A_et_al
Caption: In the total of 7**5**  Additional file 5Table S4. 72 differentially expressed gene sets  Click here for file
Genes (241): ABCG1 ACADS ACHE ACKR1 ADAR ADRA2C ADRB3 AKR1C1 AKR1C3 AKT3 ALDH18A1 AMD1 AMPD1 ANXA13 AP2M1 AP3B1 APOA4 ARCN1 ATP1B3 ATP2A1 ATP2B3 ATP6V0B ATR BCL2 BCL6 BLMH BLTP2 BMAL1 CANX CAPNS1 CASR CCND2 CCR3 CD37 CD47 CD53 CD68 CD72 CD79A CD79B CDC16 CDC5L CDK5R1 CES1 CHRNA1 CHRNA3 CKAP5 CKMT2 CNTN2 CPD CREBBP CSNK1A1 CTPS1 CTTN CXCR2 CXCR4 CYP21A2 DAP DDOST DDR2 DEFB1 DES DNAJC7 DOCK2 DPF2 DTNA DVL3 EBNA1BP2 ECH1 EEF1G EIF4A2 EIF4A3 ENDOU ERP29 ETF1 F7 FBL FGB FKBP5 FOLR3 FOSB FUT8 G0S2 G3BP1 GABRR2 GATA3 GCFC2 GNAS GNB2 GPR4 GPS2 GTF2E1 H2AC6 HADHA HADHB HELZ HLA-DRB5 HMGA2 HMGCS2 HNRNPF HOXD3 HP HPD HSPA2 HSPA9 IBSP IFNGR2 IK IL2RA ILF3 INPP5A INS IPO5 IQGAP2 IRAK1 IRF9 ISG20 ITGB4 ITPR1 JADE2 JADE3 JAK1 KARS1 KIF1A KPNA4 KRT8 LDLR LGALS8 LIFR LMAN2 MAP1B MAP3K12 MARK2 MAT2A MBL2 MC1R MCC MED22 MGP MLC1 MMP1 MPV17 MRPS27 MYD88 MYH11 MYL3 MYL4 NCAPD3 NCK1 NEU1 NEUROD1 NOLC1 NPEPPS NTF3 NXF1 OPRK1 OR2H1 P2RX5 PABPC1 PABPC4 PARP4 PCBP2 PCNA PDCD4 PDE4A PDE4B PDGFA PDLIM1 PEX19 PI4KA PLN POLR2G PPP1R11 PPP1R1A PPP3CB PRKACG PRKCB PRRX2 PSMC2 PSMD2 PSME1 PTGES3 PTPRS PURA PYCR1 PYGM RAB3GAP1 RABGGTB RACK1 RAF1 RBP1 RBP3 RELN RFC4 RNASE3 RNF10 RNPS1 RORA RPL14 RPL18 RPS6KA1 SAA4 SDHC SEC14L1 SERINC3 SERTAD2 SFXN3 SH3GL2 SLA SLC2A5 SMR3B SOX4 SPP2 SPRR1A SRPRA SRSF4 SRY SSTR1 SSTR2 STAT1 SULT2B1 SUSD6 SYK SYT5 TGFBR2 TGIF1 TGM1 THBS4 TLR4 TNNC2 TRAF5 TRIM23 TYK2 UBE2I VAV2 WWP1 YWHAQ YWHAZ ZFP36 ZNF197 ZNF35

Column: 1756-0500-4-471-S5.XLS-sourceBatch660110-Medulloblastoma_metastatic_vs_not_MacDonald_T_J_et_al
Caption: In the total of 7**5**  Additional file 5Table S4. 72 differentially expressed gene sets  Click here for file
Genes (78): ABI2 APC APOB B2M BCL2 BIRC3 CAP2 CDC42 CDH2 CDKN2D CEBPD COL11A2 CTSK DUSP3 DUSP5 EDN2 EIF4A1 EPS8 ERG FANCC FGF7 FHIT FLT1 FNTB GNAO1 GSTP1 IFIT5 IFNA21 IFNG IGFBP7 IL10 IL3RA IQGAP1 ITGB3 KPNA5 LGMN LIG4 MAPT MELTF MMP12 MMP16 MT4 MUC2 MXI1 MYB N4BP2L2 NAP1L3 NFIA NOS2 NOVA1 NPC1 P2RY10 PF4V1 PIGC PIM2 PKD1 PLCB2 PLCL1 PRKCB PSMB2 PSMB6 RAD52 RB1 RFC4 RHOQ RPS6KA1 RPS6KA3 RPS6KB1 SAT1 SELL SHC3 SKI SPARC TP53 TXK TYRO3 VEGFC ZMYND8

Column: 1756-0500-4-471-S5.XLS-sourceBatch660110-Primary_cutaneous_melanoma_distant_metastasis_vs_no_Winnepenninckx_V_et_al
Caption: In the total of 7**5**  Additional file 5Table S4. 72 differentially expressed gene sets  Click here for file
Genes (855): ABCA8 ABHD2 ABHD6 ABLIM1 ACAP3 ACRBP ACTA1 ACTG1 ADAM11 ADAP2 ADARB1 ADCK2 ADGRG2 ADGRL1 ADM AFG2B AGXT2 AHNAK AHSA1 AKR1B10 AKR7A3 ALAS2 ALDH3B1 ALDH6A1 ALDH8A1 ALG9 ALX1 AMFR AMIGO2 AMN ANGEL2 ANKRD1 ANKRD11 ANKRD20A1 ANXA2 ANXA2R AOX1 APEH API5 APOL6 APPL2 AQP9 ARHGAP30 ARHGEF19 ARK2C ARL11 ARL6IP4 ARL8A ARMH1 ARSA ASAH1 ASAP3 ASPH ATE1 ATP5PB ATP6V0C ATP8B2 ATRNL1 AXIN2 B3GALNT2 B9D2 BACH2 BAG1 BARHL1 BCAR3 BCKDHA BCS1L BMP6 BOD1 BOD1L2 BPTF BRD8 BSDC1 BTBD7 BTLA BTN2A2 C10orf67 C15orf61 C19orf44 C1orf174 C1orf53 C1orf56 C3orf62 C4orf33 C7 C7orf33 CA14 CACNA1H CACNG3 CACNG7 CADM4 CALCA CALCOCO2 CALCRL CALHM2 CAMLG CAMTA1 CARS2 CATSPER3 CBLL2 CCDC12 CCDC174 CCDC191 CCN1 CCR2 CCR3 CD200R1 CD2BP2 CD300LD CD300LG CD33 CDC123 CDC42SE2 CDH11 CDK15 CDK6 CDK7 CDO1 CEP126 CEP135 CEP43 CEP95 CFAP43 CFHR1 CHCHD2 CHD2 CHD7 CHD8 CHMP1A CHMP4B CHORDC1 CHRM2 CIMAP1A CITED4 CKS1B CLBA1 CLEC11A CLPS COG5 COL5A2 COL5A3 COLEC10 COMMD10 COX4I1 COX5A COX6A1 COXFA4 CPA2 CPEB3 CPOX CPT1A CR1 CREBBP CRLF2 CRYAA CRYGA CSPG4 CSPG5 CTBS CTDSPL2 CTHRC1 CTNND1 CTSS CX3CR1 CYP1A2 CYP2D7 CYP2S1 CYP39A1 CYP4B1 CYTH3 DAB2 DACT1 DBF4 DCAF5 DCAKD DCK DCLRE1B DCP1A DCP1B DDX60 DEDD2 DELE1 DENND2B DEPP1 DERA DEXI DFFB DHRS7B DISC1 DMAC1 DMC1 DMRTA1 DNAAF19 DNAH3 DNAJB2 DNAJC1 DNAJC4 DNAJC7 DNAJC9 DNASE1L3 DNER DNLZ DPY19L1 DRC4 DTYMK DUSP26 DVL1 DVL3 DYM ECHDC1 ECHDC2 EEF1G EEIG2 EFNA3 EIF4E3 EIF4H EIF5 ELAPOR2 ELF4 ELSPBP1 EML1 ENTPD3 EPB41L4B EPHA8 ERMARD ESRP2 FABP6 FAHD1 FAHD2A FAIM FAM120AOS FAM133A FAM13A FAM20B FAM221B FAM229B FAM76A FANCC FAU FBRS FBXL12 FBXO2 FCGR2A FCHSD2 FCRL2 FCRLB FETUB FGF22 FGF5 FGGY FLT3LG FN3KRP FNDC9 FNTB FOXB1 FOXP1 FPR3 FRAS1 FRMPD3 FRRS1L FSCB FSIP1 FUT4 FUT7 G6PD GABRG1 GABRG2 GAL GALNT17 GALT GAPDHS GAPVD1 GARIN4 GARNL3 GAS1 GAS2L3 GAS7 GBP1 GBP7 GCA GCGR GCOM1 GEMIN6 GGCT GGTLC1 GIGYF2 GIP GLO1 GLS GNB5 GNG7 GOLT1B GPHB5 GPR162 GPR32 GPR63 GPX7 GREM2 GRIA3 GRIK2 GRIN1 GRIP2 GRM5 GRPR GSDMC GSK3B GSTK1 GSTT1 GTF2A1 GTSF1 GUCA2B GUCY1A1 H1-8 H2AC14 H2AP H6PD HACL2 HAO1 HASPIN HAVCR1 HCCS HDAC5 HDHD5 HECA HES4 HES5 HINT2 HLA-A HLTF HMCES HMGB2 HMGN1 HNRNPA1 HNRNPA1L2 HNRNPA3 HNRNPH3 HNRNPLL HOOK1 HOXA13 HOXB6 HS6ST2 HSD17B12 HSPBAP1 HTATIP2 HTN1 IAPP ID3 IGSF3 IK IKZF5 IL12A IL1RN IL2RA IMMT INPP5K INPPL1 ITGB2 ITGB3 ITPRIP JADE2 JAKMIP3 JAM2 JCAD KBTBD8 KCNH6 KCNIP3 KCNJ10 KCNMA1 KCNQ4 KCTD19 KCTD7 KDELR3 KIAA1191 KIF16B KIF1B KIF1C KLF13 KLF15 KLHDC10 KLHDC8B KLHL14 KLK11 KLK5 KMT5B KPNA4 KPNB1 KRT1 KRT12 KRT17 KRT5 KRT77 KRTAP19-1 KRTCAP2 KTN1 LACC1 LAIR2 LAMA5 LAT LDHA LEAP2 LEPROTL1 LIFR LIG4 LLGL2 LMAN1 LOC730098 LONRF3 LOXL1 LRATD2 LRRC17 LRRC18 LRRC45 LRRC46 LRRC7 LTA4H LY6H LYNX1 LZIC MAFG MAGEA6 MAGEB4 MAML2 MAMSTR MAN1A2 MAN2A2 MAP3K11 MAP3K2 MAP4K4 MAPK1 MAPKAP1 MARVELD3 MB21D2 MBOAT7 MCF2 MED24 MED4 MEDAG METTL15 METTL22 MEX3D MICALL2 MIMS1 MIPEP MISP MLLT1 MMP2 MNT MOB2 MPP7 MPPED1 MPPED2 MPV17 MPZL1 MRI1 MRPL1 MRPL40 MRPL43 MSS51 MTCH2 MTMR3 MTMR8 MTURN MUC5AC MUC5B MYBL1 MYF5 MYL4 MYL6B NAF1 NAP1L5 NAT8 NCAM1 NCOR2 NCSTN NDFIP1 NDRG3 NDST4 NDUFB6 NEK8 NES NETO1 NIFK NINJ1 NISCH NKX2-1 NMB NMT1 NMT2 NOA1 NOL3 NOL9 NOLC1 NOP56 NOSIP NOTCH3 NOX3 NPTX1 NRIP1 NSF NUDT11 NVL NXT2 OGDH OLAH OR2C1 OR7A17 OSR2 OTUB2 OTUD7A OTX1 PA2G4 PACSIN1 PAGE4 PALMD PAM PARS2 PARVA PAX4 PCDHGC3 PCGF3 PCGF6 PCSK2 PCYT1A PDE4B PDE4DIP PDGFA PFKM PGBDF PGK1 PGLS PHC1 PHC3 PHF20L1 PHF5A PICALM PIGX PIN1 PIP5K1C PITX3 PKP3 PLAAT5 PLCD4 PLCL1 PLEKHA2 PLEKHB2 PLEKHG4 PLP2 PLPP3 PLRG1 PLXNC1 PLXND1 PMF1 PNRC1 POGK POLM POMGNT2 POP7 POPDC3 POU2F3 PPFIA1 PPFIBP1 PPME1 PPP1R12B PPP1R17 PPP2CB PRDM1 PRDM16 PRF1 PRKCB PRMT6 PROS1 PROSER3 PRPF31 PRR4 PRRG1 PSAP PTGER2 PTK2 PTMA PTPN23 PTTG1IP PUS10 PUS7 PVR PXDN PYCARD PYGO1 RAB11FIP1 RAB1A RAB2B RAB7B RABGGTB RAC1 RAC3 RAN RANBP10 RASA4B RASAL3 RAVER2 RAX RBBP8 RBM34 RBM5 RBMY1A1 RC3H1 REEP2 RFX5 RGS12 RHOC RLIG1 RMP64 RNASEH2A RNF10 RNF128 RNF141 RNF185 RNFT1 RNFT2 RO60 RORC RPGRIP1L RPIA RPL18A RPL22 RPL23A RPN2 RPS13 RPS25 RRBP1 RRM2 RSU1 RTN4R RUSC2 S100A16 S100PBP SAMD9 SAP18 SAT1 SAYSD1 SCAI SCAND1 SCAP SCG3 SCG5 SDC4 SEC11A SEC14L2 SEC22B SERBP1 SETD2 SF3B5 SFXN1 SGPP2 SGSM1 SH2D1A SH3BP2 SHROOM1 SIK1 SKP1 SLC11A2 SLC13A1 SLC22A13 SLC25A22 SLC25A5 SLC2A5 SLC35F5 SLC39A11 SLC43A1 SLC4A11 SLC8A1 SLFN13 SMARCC2 SMC1A SMC5 SMCHD1 SMG9 SMYD2 SNRNP25 SNRPD2 SNRPE SNRPN SNX16 SNX25 SOCS2 SOD1 SOD2 SP100 SPACA3 SPATA31C2 SPMAP1 SPPL3 SPRING1 SRP68 SRR SRXN1 SS18L1 SSX1 STAG1 STAU2 STIM1 STUM SUMO2 SWAP70 SYNJ2 SYT12 SYT5 TAB3 TACC1 TAF12 TANC2 TBC1D22A TBC1D5 TBC1D9B TBKBP1 TBX1 TCAIM TCEAL7 TCF15 TCF20 TCF21 TCHP TCIM TEN1 TFF2 THEM5 TIAM1 TIGAR TIMELESS TLR9 TMCC1 TMEM167A TMEM169 TMEM181 TMEM208 TMEM259 TMEM267 TMEM92 TMEM97 TMF1 TMLHE TMPRSS5 TNFRSF13B TNFRSF1B TNFRSF21 TNK1 TOMM7 TOR3A TPD52L3 TPM1 TPMT TPRG1L TRA2A TRA2B TRAF6 TRAIP TRAPPC14 TRAPPC6B TREH TREML2 TRHDE TRIM32 TRIM49 TRIM7 TRMT44 TRPM3 TSEN54 TSLIG2 TSLIG3A TSLIG3B TSPYL1 TSSK6 TTC3 TTC39C TTC9 TUBA1B TUBA4A TXNDC5 TYW1 UBA52 UBE2I UBE2J2 UBE2U UBFD1 UBXN4 UCK2 UGT2A1 UNKL URB1 USO1 USP47 USP6 USPL1 VAC14 VCX3A VGLL2 VILL VPREB3 VPS13A VPS13D VPS26C VPS41 VSIG4 VSX1 VWA5A WDR41 WDR83OS WFDC11 WHRN WRNIP1 XPNPEP3 YBX1 YES1 YTHDF2 YWHAQ YWHAZ ZBTB33 ZBTB39 ZBTB47 ZC2HC1C ZDBF2 ZEB2 ZFAND2B ZFP36 ZFP36L1 ZFP62 ZFP69B ZFPM1 ZHX1 ZMYM4 ZMYND8 ZNF100 ZNF12 ZNF136 ZNF155 ZNF182 ZNF2 ZNF20 ZNF22 ZNF250 ZNF267 ZNF28 ZNF428 ZNF439 ZNF449 ZNF48 ZNF510 ZNF544 ZNF548 ZNF581 ZNF605 ZNF761 ZNF784 ZNF90 ZNG1E ZSCAN20

Column: 1756-0500-4-471-S5.XLS-sourceBatch660110-Pancreatic_ductal_carcinoma_vs_normal_Ishikawa_M_et_al
Caption: In the total of 7**5**  Additional file 5Table S4. 72 differentially expressed gene sets  Click here for file
Genes (1114): AARS1 AARSD1 AASDHPPT ABCA1 ABCC5 ABCC9 ABCG1 ABCG2 ABHD11 ABR ACACA ACBD3 ACE2 ACTA2 ACTR10 ACTR1A ACTR3 ACVR1B ADA2 ADCY10 ADGRB3 ADNP2 ADO ADSL AGL AHNAK2 AKAP13 AKAP7 AKR1C1 AKT1 ALDH8A1 ALG8 AMIGO2 AMOTL2 ANAPC13 ANK1 ANKRD11 ANKRD7 ANXA13 ANXA3 ANXA7 AOC2 AP1AR AP3M2 AP3S1 APEH APH1A APOC1 APOOL ARF4 ARFGEF2 ARHGEF4 ARL1 ARL2BP ARL4C ARPC1A ARSF ASAH1 ASAP1 ASCC1 ASPH ATF6 ATG16L1 ATG4B ATMIN ATP2B4 ATP2C1 ATP2C2 ATP5F1D ATP6V0E1 ATP6V1D ATP6V1H ATXN1 B3GALT2 B4GALT3 B4GALT5 BABAM2 BACE1 BAG5 BAGE BBIP1 BCAP29 BCR BECN1 BEND5 BICD2 BICRAL BIK BLCAP BLOC1S1 BLTP2 BMAL2 BMI1 BRAP BRD9 BRWD1 BSDC1 BTBD3 BTN2A2 BZW2 C11orf58 C11orf68 C1QA C1R C1S C1orf174 C3orf52 C6 CA12 CA5B CACNB1 CACNB3 CACYBP CALB1 CALCRL CALD1 CALM3 CALU CAMKK2 CAMSAP1 CANX CAPN10 CAPRIN1 CAPZA2 CASC3 CASP4 CASP8 CASR CAV1 CAVIN3 CBFA2T2 CBX3 CCDC186 CCDC86 CCDC92 CCK CCL4 CCNB2 CCND2 CCNE1 CCNG2 CCNO CD2BP2 CD44 CD59 CD86 CDC16 CDC23 CDC27 CDC34 CDC5L CDH3 CDHR5 CDKN2A CDSN CDYL CELF1 CELSR3 CENPF CEP170 CEP43 CEP55 CEP68 CEP97 CERT1 CFAP410 CFHR4 CFHR5 CGGBP1 CHAT CHKB CHMP2B CHTOP CIAO1 CISD1 CKLF CKS1B CKS2 CLCN3 CLDN18 CLINT1 CLOCK CLTB CLU CMTR1 CNNM1 CNOT4 CNP CNR2 COASY COL4A3 COL6A1 COLGALT2 COMMD4 COMT COPS8 COQ6 CORO1B COX6A1 COX8A CPLANE1 CPNE1 CPSF1 CREBL2 CRISP3 CSNK1A1 CSRNP2 CST4 CST6 CSTB CSTF2 CTSS CTTN CUL2 CUTC CUZD1 CXCL14 CXCL5 CYB5R1 CYP2C8 CYP2C9 CYP2J2 CYRIB DAD1 DBN1 DCAF8 DCLRE1C DCN DCTN4 DCUN1D1 DCUN1D4 DDAH2 DDX18 DDX47 DEDD DESI2 DFFA DGKA DHCR7 DHRS9 DHX32 DIABLO DICER1 DIMT1 DIRAS3 DIS3 DKC1 DLG1 DNAAF5 DNAH2 DNAJA3 DNAJA4 DNAJB9 DNAJC15 DNAJC24 DNM1 DNM1L DOCK9 DOK5 DOLK DPM1 DPY19L4 DSP DUSP4 DUSP5 DUSP6 DUSP7 DVL3 DYNLL1 DYNLRB1 DZIP3 E2F8 E4F1 ECD ECI1 EDEM1 EEF2 EEF2KMT EFCAB14 EFHC2 EFNA3 EFNA5 EFNB2 EIF2D EIF2S2 EIF2S3 EIF3F EIF4E2 EIF5B ELAVL1 ELK3 ELOC ELOVL6 ELP3 ELP4 ENAH ENO2 EPB41 EPRS1 ERH ERLIN2 ERO1A ESPL1 ESS2 EVI5 EXOC5 EXOC7 EXTL3 FADS3 FAM149A FAM168B FAR2 FASTK FASTKD1 FBL FBXL5 FBXO28 FBXO42 FBXW2 FCRL2 FEM1C FERMT1 FGD6 FGFR3 FKBP3 FLNA FMO5 FN1 FOLH1 FRK FRMD8 FSCN1 FTCD FUT2 FUT3 FXYD2 FZD4 FZD7 G3BP2 G6PC3 GABBR2 GAL3ST4 GART GAS7 GATA3 GATAD1 GC GCNT1 GFRA2 GGA2 GGA3 GGPS1 GLI2 GLUL GM2A GMPS GNAS GNB1 GNB3 GOLGA2 GOLGA3 GORASP2 GOSR1 GOSR2 GPATCH1 GPC5 GPD2 GPR137B GPR17 GPR4 GPRC5A GRB14 GREM2 GRK6 GRM3 GRPEL1 GRSF1 GSC2 GSDMD GSK3B GSPT1 GSTA1 GTF2E1 GTF3C2 GULP1 H2BC5 HAPLN2 HAX1 HBB HDAC2 HDAC9 HDLBP HEATR1 HHEX HIF1AN HIGD2A HK2 HLA-B HLA-DPB1 HLF HMGB2 HMGB3 HMGN4 HMGXB4 HMMR HNF1B HNRNPM HOXB2 HOXC10 HOXC6 HPGD HPRT1 HPS1 HPX HRH3 HS2ST1 HSPA4 HSPA9 HSPB8 HSPH1 HTR1B HTR3B HYOU1 ICE1 ID3 ID4 IDS IFI44 IFITM1 IFITM2 IFITM3 IFNA10 IFT70A IGF1R IGF2BP3 IGFBP7 IGSF3 IL13RA1 IL1R2 IL33R IL4 IL6ST IMPDH1 INHBE INKA2 INPP4A IPO7 IQSEC2 ISG20L2 ISL1 ITGA10 ITGB3BP ITGB5 ITGB8 ITM2A ITSN2 IVNS1ABP JAK3 KAT8 KATNB1 KAZALD1 KAZN KCMF1 KCNA10 KCNH2 KCNJ3 KCNK1 KCNMA1 KCNV2 KCTD12 KDM4D KDM6B KHDRBS3 KIAA0513 KIR2DS1 KLF6 KLF7 KLF9 KLHL20 KLHL22 KLHL7 KLK6 KNOP1 KPNA1 KPNA4 KRT23 KSR1 LAMC2 LAMTOR5 LARP1 LBR LCAT LCP1 LDAH LDHA LDOC1 LEFTY1 LEP LGALS2 LGALS8 LHPP LIN7C LIPF LIPG LPL LPP LRRC23 LRRC41 LRRC49 LRRFIP1 LRRN3 LSG1 LSS LTBP2 LY96 MAFF MAFG MAGEC1 MAGT1 MALT1 MAN2B1 MANF MAP2K6 MAP4K4 MATN3 MBNL2 MCAM MCM6 MCUB MDM4 ME2 MECOM MED16 MED4 MEF2C MET METTL22 MIA MICAL2 MINDY1 MKRN1 MLF1 MLLT11 MLPH MMP12 MMP20 MOB1A MOSPD1 MPDZ MPL MRC2 MRE11 MROH9 MRPL57 MRPS18A MRPS33 MSH4 MSMB MSMO1 MSN MTERF1 MTMR12 MTRR MTX1 MUC4 MUC5B MXI1 MXRA5 MYL1 MYL12A MYO10 MYO7A MYOF MYRIP NAA35 NADK NAGA NAV2 NBPF10 NCAM1 NCAPD2 NCBP2 NDUFAB1 NDUFB5 NDUFC2 NEBL NEK2 NELFB NENF NEUROD4 NFATC3 NFYB NGDN NGLY1 NHP2 NINJ1 NIPBL NKX3-1 NMB NMD3 NMT2 NMU NNMT NONO NOP14 NOP16 NOSIP NPC2 NPFF NPLOC4 NPM1 NPRL3 NR4A1 NR5A2 NRCAM NRGN NSMCE4A NTAQ1 NTHL1 NUMA1 NUP107 NUP62CL OAS2 OCRL OGA OIP5 OLFM4 OPN3 OR12D3 OS9 OSBPL2 OSBPL3 OSMR OTULINL OXLD1 P3H2 P4HA1 PACS1 PADI3 PAH PAIP1 PALLD PAM PANK3 PAPOLA PAPPA PARP2 PARVA PATJ PAWR PAXIP1 PCDH17 PCLAF PCMT1 PCSK6 PDCD10 PDE12 PDE1A PDE3B PDE4D PDE4DIP PDXK PEA15 PEBP1 PEX3 PF4 PFDN2 PFDN4 PGAP1 PGK1 PHKA2 PHLDA2 PI4KB PIGF PIK3R3 PIMREG PINK1 PIP4K2C PITPNB PITRM1 PLA2G12A PLA2G4C PLA2G7 PLAAT3 PLAC8 PLCB4 PLCH1 PLCL2 PLD1 PLEKHA5 PLIN2 PLK2 PLOD2 PLOD3 PLP2 PLPP1 PLPP2 PLS3 PNISR PNLIPRP2 PNMA1 PNRC2 POLA1 POLE3 POLR1D POLR2B POLR2G POLR2H POLR2K POLR3E POLR3G PON2 PON3 POP7 POU2F3 PPARD PPBP PPIA PPIC PPIG PPME1 PPOX PPP1R3C PPP2R3A PPP3R1 PPP4R1 PRB4 PRC1 PRELP PRKAB1 PRKCD PRKCI PRKRIP1 PRLR PROCR PRPS1 PRR5 PRRC2B PRRX2 PSENEN PSMB2 PSMB8 PSMG2 PTEN PTGES2 PTGIS PTMA PTP4A2 PTPN2 PTPN3 PTPN4 PTPRN2 PTPRR PTPRZ1 PTS PTTG1 PUS1 PWP1 PYCARD RAB14 RAB3GAP1 RAB3IL1 RAB40B RAB4B RAB6B RABIF RAC1 RAD23A RAD52 RAI14 RALGPS1 RALYL RAMP1 RAPGEF1 RAPGEF5 RBCK1 RBKS RBL1 RBM12 RBM19 RBM25 RBM34 RBM8A RBMS1 RBMS2 RBMX2 RBP1 REC8 REPS1 RERE RET REXO2 RFPL2 RFX3 RFX7 RGS10 RGS4 RHEB RIF1 RIMS3 RIOK3 RNASEH1 RNASEH2B RND3 RNF220 RNF4 RNPS1 ROCK1 RPIA RPL10 RPL11 RPL27 RPL31 RPL39 RPL3L RPP14 RPS17 RPS2 RPS27 RPS6KC1 RRAD RRAS2 RRN3 RRP15 RTL8C RUFY3 RUSC1 RYBP S100A10 S100A4 S100P S1PR1 SAA4 SAMD4A SCAMP1 SCARF1 SCD SCGB1A1 SCN5A SCO2 SDHAF1 SDHC SDS SEC23A SEC23B SEL1L SELENBP1 SEMA4C SERINC3 SERPINA3 SERPINB10 SERPINB4 SETD2 SFI1 SHQ1 SIGLEC15 SINHCAF SIPA1L3 SIRPA SKI SLC1A2 SLC20A1 SLC22A17 SLC24A1 SLC25A11 SLC25A16 SLC25A4 SLC2A1 SLC30A1 SLC33A1 SLC34A2 SLC38A12 SLC38A6 SLC38A7 SLC39A6 SLC5A3 SLC6A12 SLC6A2 SLC7A1 SLCO4A1 SLK SMC2 SMC4 SMPX SNAPC5 SNRNP200 SNRPA1 SNRPB SNRPD1 SNRPE SNRPG SNW1 SNX13 SORBS1 SOX11 SOX4 SOX9 SP3 SPARC SPDEF SPINT2 SPOP SPP1 SPRY1 SPTLC2 SPTSSA SQLE SRD5A1 SRI SRP14 SRP72 SRPK2 SRPX SRSF4 SRSF7 SS18L2 SST STAG1 STAM STATH STEAP3 STK17B STK24 STMN1 STOML1 STRA6 STX1A STYK1 SUB1 SUMO4 SYNGR3 SYNGR4 SYPL1 TAAR5 TACC3 TACSTD2 TADA2A TAF2 TAF9 TAGLN2 TBC1D12 TBC1D5 TBCCD1 TBCE TBL3 TCEAL9 TCF21 TCF4 TCF7L2 TCIM TCIRG1 TCN1 TDP1 TEFM TENM4 TFAM TFB2M TFF3 TFPI TGFB1I1 TGFBI TGFBR2 TGM2 TH THOC7 THPO TIGD6 TIPRL TJP1 TLK1 TM2D1 TM4SF1 TM4SF4 TMED10 TMEM123 TMEM134 TMEM144 TMEM147 TMEM165 TMEM184B TMEM209 TMEM243 TMEM43 TMEM47 TMEM70 TMEM80 TMEM97 TMPO TMPRSS2 TMSB10 TMX1 TNFRSF25 TNPO1 TNPO3 TOP3A TPP2 TPSB2 TRA2B TRADD TRAK1 TRD TRIB2 TRIM2 TRIM26 TRIM52 TRMT13 TRPM3 TSEN34 TSFM TSG101 TSKU TTC3 TTI1 TTLL5 TTPAL TUBB3 TUBB4B TUBG1 TUBGCP5 TUFT1 TUG1 TXNDC9 TYW2 U2SURP UAP1 UBA7 UBAC1 UBE2D1 UBE2I UBE2Q1 UBE3C UBFD1 UBL5 UBN1 UCHL5 UCP2 UCP3 UEVLD UFM1 UGDH UGT2B15 ULK2 UPB1 URB1 URB2 USP11 USP2 USP7 UTP11 UTP25 VAMP1 VAMP7 VCAN VDAC3 VEGFA VEGFC VEGFD VIP VNN2 VTN VWA8 WASF3 WBP2 WDR37 WDR5B WDR74 WDR77 WFDC2 WNT5A WWC3 WWP1 XPC XPNPEP3 XPOT XRCC6 YBX3 YIPF2 YIPF6 YWHAZ YY1 ZBTB11 ZBTB18 ZBTB43 ZBTB44 ZC2HC1A ZC3H15 ZFAND6 ZFP37 ZFYVE16 ZGPAT ZKSCAN1 ZMIZ2 ZMYM1 ZMYND11 ZNF142 ZNF148 ZNF207 ZNF208 ZNF222 ZNF224 ZNF268 ZNF280D ZNF334 ZNF345 ZNF451 ZNF518A ZNF574 ZNF710 ZNF711 ZNF764 ZNF91 ZSCAN32 ZSWIM1 ZYX
